Gene lists read by software from the paper's tables and supplementary files (Rummagene). Names were converted to human gene symbols, whatever the organism studied; row order is not kept.

Genes (253): ADIPOQ MOK ANG CSF1R IFNL2 MICA TNFRSF21 CDH5 KLK3 PECAM1 NGFR CNTN2 FGF2 TNFRSF10D MST1 TG IGFBP1 PLAUR CD14 IL16 SELL EDA2R IL31 SIGLEC5 CRP FTH1 EGF IL7 B2M BMP7 AFP IL6R IL1RN CSF3 SHH MICB IL2RA VEGFC IL18BP CFD CXCL12 GDF15 ANGPTL4 CCL24 CD40 GH1 ICAM3 PDGFRA CCL20 PDGFA TIMP4 MMP1 IL4 TSLP NRG1 ERBB3 CCL17 CXCL11 CXCL1 TEK CCL14 OSM CCL4 LGALS7 TYRO3 CTSS TIMP1 VEGFA CRIPTO TNFRSF1B LCN2 CXCL5 IL10 INHBA CCL28 TNFSF14 CEACAM5 AREG CCL19 TNF CCL27 MMP9 FAS TNFRSF18 ENO2 HBEGF CTF1 IGFBP6 CCL15 ANGPT2 IL3 IL12B IL17RA ALCAM LIF PRL LTA IGFBP2 TNFRSF10C CD40LG FLT3LG FGF6 IGFBP4 HAVCR1 THPO TGFA IFNG TNFRSF14 CCL2 CEACAM1 FGF7 IL2RG IL6 CX3CL1 SCARB2 IL17F PDCD1 BDNF PI3 XCL1 CCL8 ICAM2 SPP1 BCAM CXCL8 SIGLEC9 IL6ST EPCAM IL10RB INS MMP3 HGF CCL13 TNFRSF9 BTC BMP4 CD80 KIT LYVE1 IL9 PLG IL33R PDGFRB CNTF BMP5 IL5RA IL17A TREM1 IFNL1 IL21 VCAM1 IL33 IGFBP3 MMP8 CCL5 NRCAM IL13RA2 MMP2 IL21R CXCL10 IL1R1 CCL7 GDF2 PGF NCAM1 RETN CXCL9 NID1 AXL IGF2 TIE1 CCL23 ICAM1 FASLG IL13 NTF4 CSF2 TNFRSF1A MUC16 IL17B CXCL16 CXCL13 IL2 IL36R TNFRSF17 CALCA IL15 IL12A BMP2 FLT4 CCL16 FCGR2B IL13RA1 IL1A CCL18 CXCL6 FGF4 CCL22 KDR FGF19 IGF1 IGF1R CCL25 IL1B TGFB2 PDGFB IL1R2 PPBP MMP13 EGFR ANGPT1 MIF ERBB2 TNFRSF11B CSF1 CCL1 AGRP CCL3 CCL26 IL23A TNFRSF8 FST NGF FGF9 PROK1 IL18RAP TNFSF18 DKK1 MUC1 TGFB3 SERPINE1 TIMP2 SELE KITLG LEP IL11 GDNF LEPR MMP10 ENG PARN IL24 CCL11 PF4 VEGFD IL2RB CCL21 NTF3 CDH1 IL5 FLT1 ADAM17 TGFB1
Column: 12014_2019_9248_MOESM1_ESM.xlsx-Sheet1-Unnamed_4
Caption: were developed as 6 distinct arrays (Human Inflammation Array Q3, Human Growth Factor Array Q**1**)  Additional file 1. Supplemental Table S1

Paper: PMC6621950
